Paper: PMC9615250
Gene lists read by software from the paper's tables and supplementary files (Rummagene). Names were converted to human gene symbols, whatever the organism studied; row order is not kept.

Column: 13023_2022_Article_2542.nxml--Gene
Caption: (Clinic/ACMG = VUS/VUS, No.1, VT, refused ICD therapy) of the NEBL gene (at the rs1510121**3**)  The risk mutations of Brugada syndrome and long QT syndromePRDM16NEBLTTNCXADRNPPAOBSCNTBX5THBS1JUPFOXP1CALR3PITX2SDHANUP155FLNCRBM20NCOA6SCN10AKCNH2MYH6SARS2SYNE1LTBP2BRAFZFPM2MYH7LAMA4
Genes (27): CXADR, NCOA6, PRDM16, SARS2, RBM20, NPPA, JUP, THBS1, TTN, FLNC, MYH6, SYNE1, SCN10A, CALR3, PITX2, OBSCN, ZFPM2, KCNH2, SDHA, LTBP2, LAMA4, TBX5, BRAF, NEBL, NUP155, MYH7, FOXP1
